Paper: PMC4619953
Gene lists read by software from the paper's tables and supplementary files (Rummagene). Names were converted to human gene symbols, whatever the organism studied; row order is not kept.

Column: MI2015-284706.nxml--Acronym
Caption: cellular malignant potential. In general, cytokines (interleukins, interferons, and soluble growth factors; definitions in **Table 2**)  Cytokine descriptionsB2MICGBMP6CRPFGFGCSFHGFHs-CRPIFN-αIFN-γIFN-γ-IPIP-10IL-1BIL-1RAIL-2RIL-6IL-8IL-10IL-12IL-13IL-15IL-17MIGMIP-1βNF-KBPAI1PTX3TIMP1TNF-1TNF-αTNF-RIIVCAM1VEGFEGF
Genes (18): IL13, VEGFA, HGF, IL15, TNFRSF1B, SERPINE1, CXCL10, BMP6, VCAM1, IL10, CSF3, EGF, IL6, PTX3, IL17A, CRP, TIMP1, CXCL9
